Paper: PMC10100257
Gene lists read by software from the paper's tables and supplementary files (Rummagene). Names were converted to human gene symbols, whatever the organism studied; row order is not kept.

Column: JAN-79-403-s001.docx-3-Search_ID
Caption: databases were first searched on 6th October 2020 using a comprehensive search strategy (Table **S1**)  Table S1  Click here for additional data file
Genes (17): RPS24, RPS19, RPS15, RPS20, RPS28, RPS23, PSMD1, RPS16, RPS17, RPS21, RPS25, RPS26, RPS29, RPS13, RPS5, RPS18, RPS27
